Paper: PMC5446754
Source: Rummagene, which extracts columns of genes from supplementary tables. Genes are given as human symbols even where the study used another organism, and not in the table's order.

Column: 13040_2017_137_MOESM1_ESM.xlsx-Suppl_Table_4-Supplementary_Table_4_Gene_p-values_for_bona_fide_CAD-associated_loci; 13040_2017_137_MOESM1_ESM.xlsx-Suppl_Table_4-Unnamed_3
Caption: GoDARTS since all Exome chip SNPs are known to code specific genes. Additional file **1**  Supplementary file. Supporting information and analyses results. (XLSX 45 kb)
Genes (55): ABCG5, ABCG8, ABO, ADAMTS7, ANKS1A, APOA1, APOA5, APOB, APOC1, APOE, CNNM2, COL4A1, COL4A2, CXCL12, CYP17A1, EDNRA, FES, FLT1, FURIN, GGCX, GUCY1A1, HDAC9, HHIPL1, IL6R, JCAD, KCNE2, KCNK5, LDLR, LIPA, LPA, LPL, MIA3, MRAS, NT5C2, PCSK9, PDGFD, PEMT, PHACTR1, PLG, PLPP3, RAI1, RASD1, SH2B3, SLC22A3, SLC22A4, SLC22A5, SMG6, TCF21, TRIB1, UBE2Z, VAMP5, VAMP8, WDR12, ZC3HC1, ZEB2
